Paper: PMC10531955
Source: Rummagene, which extracts columns of genes from supplementary tables. Genes are given as human symbols even where the study used another organism, and not in the table's order.

Column: ijms-24-14394.nxml--KEGG_Pathway
Caption: were involved in tryptophan metabolism, with CYP1A4 being a unique protein in Group H (**Table 2**)  Pathways of upregulated differentially expressed proteins (DEPs) enriched in the liver between Groups G and HPyruvate metabolismACSS1BADH4HK2tr|A0A1D5P6E8|A0A1D5P6E8_CHICKASPAPYCR1L3HYPDHALDH18A1tr|F1NI89|F1NI89_CHICKB2MPTGR2Cutin, suberin, and wax biosynthesisFADS1sp|P79760|CP1A4_CHICKACMSDTDO2
Genes (11): HK2, TDO2, FADS1, PTGR2, ALDH18A1, B2M, ADH4, PYCR1, L3HYPDH, ASPA, ACMSD
